Paper: PMC3539919
Gene lists read by software from the paper's tables and supplementary files (Rummagene). Names were converted to human gene symbols, whatever the organism studied; row order is not kept.

Column: 1475-2859-11-103-S1.pdf-7-Unnamed_1
Caption: after depletion of glycerol, methanol was added to a final concentration of 6 g L-**1**  Additional file 1All identified intracellular proteins. The complete list of all identified proteins classified into functional categories and their log2 changes in response to methanol-induced high-level production of the HBsAg and a representative 2D gel image indicating the spots of all identified proteins are given  Click here for file
Genes (13): ACO1 ADH1C AOX1 AVP ENO2 FBXO43 GLO1 IDH2 MDH1 PGK1 SLC5A5 SUMO1 TPI1
